Paper: PMC12189377
Gene lists read by software from the paper's tables and supplementary files (Rummagene). Names were converted to human gene symbols, whatever the organism studied; row order is not kept.

Column: antioxidants-14-00621.nxml-Table_1-Gene
Genes (9): GPX4 CAT ELOVL1 TXN LGALS3 H3-3A KRT8 BAX ACTB
